Paper: PMC11286994
Source: Rummagene, which extracts columns of genes from supplementary tables. Genes are given as human symbols even where the study used another organism, and not in the table's order.

Column: mmc1.xlsx-Table_4_qPCR_Primers-Gene
Genes (8): MUC3A, FRG2C, ZNF717, GXYLT1, FANK1, ANKRD36C, GAPDH, OR9G1

Column: mmc1.xlsx-Table_5_CpGs_regessing_w_SF36-Unnamed_4
Genes (140): EIF2B2, KRT12, ARHGAP42, SORCS1, DCAF15, PITPNB, GDA, NEK10, MBD5, MYH14, MAP3K13, PACRG, PAPOLA, PAPPA2, GDPD4, CNGB3, CACNA2D1, FGF12, NTRK3, RIOK2, LRRC63, JAKMIP1, WDFY2, TARBP1, TFRC, CAB39, THEMIS, MICA, ENTREP2, SOSTDC1, PTCRA, GNAO1, MPP4, IGLL1, CPA6, KCNU1, GRIN3A, USP24, CACNA1E, AMBRA1, HS3ST5, SLC8A1, ADGRG7, TNC, KLHL31, ANP32A, ZNF236, GARIN2, LMBR1, OSBPL1A, STPG2, RASSF8, ADAMTSL3, COCH, ZNF469, OR56B4, ZNF675, ABI3BP, SLC12A7, RIPOR1, MGAT4C, COX6C, HIP1R, SEC61G, AUTS2, TRIO, DGKB, CPAMD8, CTNNA3, HECW2, CLNK, KLF12, SLC4A5, RSPO3, TRPC6, HDAC9, MYOZ3, TMEM184B, TGFBI, CMKLR1, RAP1GAP2, PLEKHG1, SOX13, DNAH3, DDR2, ST6GALNAC3, CELF2, TTC7A, NKAIN2, SNX25, RCC1, LGSN, KDM2A, CER1, FGF14, MYO7A, TMCC2, CSMD2, TENM2, NCKAP5L, TMEM232, POP1, CCDC192, FAM180A, SUMO1, COX16, COP1, RERGL, SLC47A1, GPR161, ADAM12, ANGPTL5, TRPV3, OGN, FMN2, AGO1, ITGB1, UNC79, DENND2B, SIPA1L3, ECH1, PCM1, FGD6, DYM, GPATCH2L, SPAG17, TRPM3, MINDY3, DDX60L, TNRC6B, OR6C65, NLRP1, DNAJC12, ABCC4, TMPRSS15, PEX5L, C5, IDE, ELK3, STK32B

Column: mmc1.xlsx-Table_6_CpGs_predicting_PASC-Unnamed_2
Genes (10): CCDC192, ZNF236, ARHGAP42, RERGL, CER1, LRRC63, CACNA1E, FGF12, NKAIN2, PEX5L
